Paper: PMC11687147
Source: Rummagene, which extracts columns of genes from supplementary tables. Genes are given as human symbols even where the study used another organism, and not in the table's order.

Column: 12967_2024_6011_MOESM5_ESM.xlsx-Table_S4-Table_S4_Marker_genes_for_the_annotation_of_cell_types_in_CSCC
Genes (28): FCGR3B, CD19, CDKN2A, TP63, CSF3R, FCGR2A, LAMP3, APOD, KIT, MS4A1, CD163, CD3D, CDH1, CDH5, KLRB1, IDO1, CD3E, ENPP3, VWF, CD79A, GNLY, MS4A2, MYLK, PECAM1, LAMA2, EPCAM, MYH11, RGS5

Column: 12967_2024_6011_MOESM5_ESM.xlsx-Table_S5-Table_S5_Degs_between_LE_and_NOR
Genes (1196): SLC39A10, MDFIC, STARD9, FNBP1, PDZD2, VGLL3, NECTIN1, FIGN, CCN4, CELF2, PLEKHA5, CHD1L, EGR1, COL8A1, AFF3, MYOCD, MAP4K5, MMP16, RUFY2, CDON, ANKAR, MGP, PDE1A, RORA, CA12, PDE3B, INTS6L, IGF1, DACH1, MDM4, VSNL1, PGM5, ZMYND11, CECR2, DIPK1A, RASGRF2, COL6A3, DNM3, CPA6, ZRANB1, VTI1A, PTPRG, SNCAIP, GNG7, NCAM1, ZNF483, RAP1B, LCOR, RORB, PARP8, ANTXR2, STX7, NRP1, ESR1, PKIG, NIBAN2, PDE3A, TNC, GFPT1, IL1R1, LOXL2, AOPEP, CFAP299, TENT5C, POSTN, CNOT6L, PCDH19, ITK, RAB30, GRHL1, SUGCT, KCNT2, BTAF1, LCP1, PRKG1, PTPRA, TGFBR1, RNF169, GAB2, CCDC91, HSPB1, CLCA2, SLC38A6, RHOJ, JCHAIN, ROCK2, ARHGAP18, RERE, CCND2, COL1A1, ADCY5, GSDMC, SOX5, TIAL1, KRT6C, ENO4, MT-CO2, ITGA1, XBP1, MPDZ, ALOX15, DYM, IL1RN, GUCY1A1, PARVA, IFT88, SREBF1, UNC5C, GTF2IRD1, SYTL2, SERINC2, TTC39C, LCP2, ADARB2, CRISPLD2, NR2F2, SDC2, GULP1, DUSP10, RAB27B, SLC2A1, BANK1, ACTN1, GRID1, PWWP3B, LEF1, NCOA1, HS3ST1, HERC1, EPS8L2, MSR1, SH3BGRL, PBX3, ARHGEF6, SLC8A1, STARD13, BANP, WBP1L, CDH13, TAFA5, ZNF280D, NHSL2, GARRE1, PUM2, MTERF1, CLDN16, STAMBPL1, TRAPPC12, MAN1C1, RBPJ, SMC1B, PLAGL1, SHOC1, TACSTD2, ZCCHC24, SH3RF3, C6orf132, JAK1, RUNX1T1, S100PBP, SORBS2, DLG2, CNIH3, AMPH, TDRD9, EPS15, FLNA, CAVIN1, H4C8, MSRB3, ADAM22, COL6A1, PCED1B, CAMK4, PLCL2, LEPR, IL10RA, COL16A1, LTBP2, CREBZF, RALGAPA1, LMBRD2, GASK1B, TNS1, SAR1A, LAMC2, IL1RAPL1, SH3RF2, IGFBP2, CBL, SPRR3, ARHGAP15, HK2, NFIB, MUC16, ADK, RNLS, UHMK1, MSANTD2, ANXA1, CAMK1D, NAV3, FTL, PPM1B, MAST4, TENM3, LSM14A, COL6A2, CDH2, TBL1X, PRRG4, SFMBT2, MT-ND5, TRAM2, ITGAV, IMMP2L, REV3L, NT5C2, DLC1, GNAQ, PDLIM5, PTPN13, RBMS1, H2AC6, ADAMTSL3, SAMSN1, CHL1, CEP112, CALML3, LDB1, DESI2, ADCY9, ST14, SMTN, TNXB, CHSY1, POU2AF1, COPA, CLMP, ATAD2B, LPCAT1, ITGB1, WDFY4, NSL1, CYTIP, GEM, PLXDC2, ARHGEF17, ATRNL1, MT-CO3, ANTXR1, EDNRA, PAM, DTWD1, COL1A2, MRPL19, AKAP12, PDE10A, GLS, ANGPT1, ATP10A, UBR1, DENND5B, TP63, PRICKLE2, C1orf198, ZEB2, A2M, SAMD4A, DAB1, PCNX1, ZNF385B, MOXD1, RHOQ, ETS1, SEL1L, MAP2K6, PADI3, WNT5A, ZNF652, NIPBL, TRAM1, IL20RB, NBEA, CWF19L1, MLLT10, PRRX1, NFATC2, CEP83, NCKAP5, EYA1, SGIP1, CLEC2D, CHAF1A, IMPA2, NECTIN4, TM4SF1, UBL3, PTP4A2, CAPN14, SERPINB13, NEGR1, GRK5, TLE1, ACKR3, SPINK5, UBE2D2, TAGLN, ZCCHC7, DOK6, FBXL7, CCN2, GSE1, VIPR2, MYO1D, CD82, SEC31A, NTN1, ATP2C2, FMNL2, CARD8, ZEB1, ARHGAP25, PERP, TMEM135, MT-CO1, ZBTB16, TMEM132C, FAT3, EPHA2, RASSF8, INPP5F, KRT15, CEMIP2, SIK3, LSAMP, MKI67, CNN3, PLPP1, NTS, ARMH3, STAM, SYNPO2, SENP7, CSTB, CDCP1, ST8SIA4, CPED1, TGFBR3, HERPUD1, GOLPH3, ESYT2, LRRC58, ANKRD28, CSTA, ARHGAP28, SGCE, SNX14, CERS3, TPM1, KATNAL1, MMS19, EML5, PTPRC, BMP2K, PRKACB, RHCG, FAM107B, FSTL1, SMYD3, RFTN1, F13A1, NRG1, CD24, CUL5, PIK3C2G, HS3ST3A1, ADAMTS9, KIFAP3, KCNS3, BIRC2, FILIP1, TMEM200A, LAMA2, STAT4, KYNU, MMP2, SPARCL1, PALM2AKAP2, NDRG1, SVEP1, LRRTM4, TLN2, NFAT5, HIBADH, FUT8, PPP1R12B, CRIM1, KRT6A, EBF1, RNF144A, GLI2, DOCK7, MAPK8, TMEM39A, RERG, BDKRB2, SYTL4, S100A2, NR3C1, BACH2, ATP13A4, ITPR1, GALNT14, TOMM20, LUZP2, PPP6R3, R3HCC1L, KRT19, RAB11FIP2, SLC12A8, RBPMS, ZNF185, RASSF3, MGAT4A, S100A9, DPYSL3, ERN1, DYNC2H1, PPARG, KRT5, SERPINB6, FOSB, IGF2BP2, DMD, FGFR2, KIAA1958, RNF38, C7, HMCN1, HOXD10, KLF12, EIF2AK4, PCGF5, PDZRN4, ITGB4, ANXA5, TGM2, NEXN, ARHGAP29, EFEMP1, LRMDA, APOL1, PRKCB, PLEKHH2, ADAMTS12, ATG16L2, RNF24, FERMT2, PDLIM3, SFRP4, CACNA1D, SLC41A2, KCNIP1, EPHA6, CRACDL, TTBK2, C3orf52, ANO4, GPC6, VEGFA, ADARB1, ALDH1A2, PTEN, PICALM, CCDC7, FNDC3A, STEAP2, PLCL1, FBXW4, DCLK1, FRMD5, KCNQ1, CASD1, DNAJC1, MUC4, ZNF438, KCNN3, CCN1, SACK1F, NRCAM, SRBD1, CDKL1, NHSL1, PKD2, TPRG1, DAAM1, LUM, KIAA1328, OSBPL8, ENOX1, TNRC6A, FAM199X, CRY1, USP24, ADGRA2, ANO6, ABTB3, CELSR1, KLHL13, TOX3, TPK1, JMJD1C, ARHGAP42, FBN1, RIPK4, ATP8A1, COL5A1, TBCEL, LBH, KMT2A, MAN1A1, GALNT5, MEF2C, RAMP1, PDE7B, GABRG3, PSIP1, NOVA1, S100A8, THBS1, EDIL3, CCND3, ABCC9, PRELID2, SS18, KIDINS220, ZFP64, ASS1, LMOD1, ZNF395, FAT4, INSR, NT5DC3, RBMS3, ITGBL1, ALPL, AHR, SRP9, PCDH7, THBS2, MAST2, WNK2, FGFR1, DSCAML1, MRPS6, PDZRN3, LPP, RBM4, CNNM2, MCTP1, ATP8B4, BMPR1B, NALF1, AR, ENTPD1, ACTG2, ANKS1B, RAI14, MYLK, LAMA4, ASAP2, GRHL3, WAC, MT-ND3, HIPK3, AVEN, UBR3, IGF2BP3, ADGRB3, DENND2C, CACNB2, TRABD2B, RGS1, PRR16, PCSK7, VCL, GREM1, MICAL2, LDHA, CREB3L2, CLCA4, SCMH1, SLIT2, AHNAK, SHROOM3, HLA-DPA1, SACK1A, CPEB2, HNRNPLL, CALD1, PDZD8, MTMR2, DPYD, PELI2, PRKCQ, ZNF518A, NRP2, PKP1, MIPOL1, NFASC, SDK2, SPATA1, MBNL1, SPPL3, HECW1, WNT9A, MITF, RAPGEFL1, FAM135A, TRPC6, MEI1, ATP2B1, NBL1, ABL2, ZMYM4, PGM2L1, CLIC4, CMC1, CDKN1A, CD55, ZSWIM5, MICU1, TRHDE, MGST1, TBC1D12, FANCL, PRKCA, RASA2, TRAF5, PURA, RPS27A, TTC28, FAP, DDAH1, TTC33, PTHLH, SVIL, LRCH2, AKNA, PXDN, NOX4, RAD51B, MFSD1, RFX3, REEP3, POGZ, DMXL2, CDK14, RNF146, SPRED1, NEK7, ROR2, COL7A1, CRACD, GBX1, MT-ND4, GLCCI1, CADPS2, PDPR, FRMD4A, IQGAP2, RCAN2, PPP3CC, ST3GAL4, SMAP2, ADGRL3, GNG2, RSU1, RASA3, EZR, SFT2D2, CEP85L, KIRREL1, CSGALNACT2, ELMO1, NTF3, NEO1, ITGA9, PLCH2, UBASH3B, SELENOP, CACNA2D3, EPB41L2, DIP2C, PALLD, KIAA1755, TTC7B, ACSL4, RPIA, PLCB1, SYT1, MERTK, MT-ATP6, GUCY1A2, LAMB3, BNC2, LRP6, NR4A1, CD99L2, APBB2, STK3, FHOD3, PTPRK, TC2N, RICTOR, STON2, RBAK-RBAKDN, HMCN2, RPS25, BICD1, ELAPOR1, FMO2, DSC2, TRIO, SPOCK1, USP34, LPXN, ATP13A3, ATP10B, ARMCX4, METAP2, CCNY, ZFR, MECP2, SUPT3H, COL27A1, AHI1, MACROD2, OGA, EXT1, EYA4, MINDY3, CPQ, PPP3CB, USP3, KCNMA1, CHST11, MLLT3, MTMR10, RPLP1, FHL1, CSGALNACT1, TPCN2, FYN, ADAMTS2, ASXL1, COL4A2, DAPK1, LTBP3, GAS6, PTPRE, KIF13A, PECAM1, STOX2, GLIS3, VPS13B, IRAG1, TNFRSF21, TIAM1, WASHC3, PRSS23, ALG13, SORBS1, PDGFRB, ZBTB46, TNS4, HNMT, WWTR1, EPHA3, ADCY3, MPZL2, FN1, DDX6, MYOF, DSP, UVRAG, SGPP2, RIMS2, COL15A1, ALDH1A1, PPFIA2, LATS2, DOCK11, SRGAP1, MOSMO, COL3A1, TXNDC5, TMEM14B, PPP1R9A, SPON1, CNN1, MAP4K3, COL5A2, PLAT, ITPR2, SFRP1, INHBA, ABCC3, ALS2CL, GREB1, PARD3B, IGSF3, ATXN1, SLF2, ITGB6, CDC42BPA, PRKD1, PLCE1, CACNA1C, PBX1, CDS1, ETNK1, A2ML1, MT-ND2, DPP6, DST, ZNF248, KCNMB2, BICC1, FREM1, EVPL, LRIG1, COG5, PIK3CA, SDC1, RAB18, ZNF33A, NNT, ATG3, JUP, OSMR, PLXNC1, PLCXD2, TOX, PLSCR4, GABRB2, SORCS2, CSMD1, HDAC9, SEMA3F, VPS13C, NCAM2, ARHGAP6, SP3, ENPP1, NDRG4, LDB2, FBH1, ARHGEF4, AEBP1, ATG4C, PLEKHS1, CHSY3, EAF2, ABI3BP, PFKFB4, CADM1, KLHL29, PDCD4, RGL1, CNTN1, PLEKHA1, CWF19L2, ABLIM2, AKT3, SKAP1, KCNH8, MAGI2, SOCS5, ENAH, PIAS1, ADAMTS6, KPNA5, RHOH, LINGO2, EMB, VIM, TENT4B, IQGAP3, WSB1, TGFBR2, TACC1, PDE4B, FAT2, ARHGEF3, RSRP1, BCL2, FBLN5, MYO9A, EHF, NADK2, SLCO2B1, ANXA6, ABCA1, H2BC5, SNX27, SPOP, FAM227B, ANK3, SOBP, IGLL5, DDHD1, KCNK10, ARHGAP12, FNDC3B, KLHDC10, PIK3R5, ITGA4, ACVR2A, CCDC80, ATF7IP2, MYH10, TCF12, SLC2A13, IL6ST, HUNK, NID1, MICU3, LIFR, SMURF2, BMPR1A, KCP, PSAP, ZFPM2, SH3YL1, ABCB7, SPARC, DTNA, WDR11, ARL15, RAB23, NRXN1, STK33, RPL37, DHFR, TXNDC11, N4BP2L2, NKD1, LRP5, SIK2, GPR141, CPT1A, CDH11, SGMS2, NHS, VCAN, PPP1R12A, H2BC11, SDK1, SEC24D, COL12A1, PADI1, PREX2, RUSC2, DDR2, SEC22A, KANK2, SYNE1, HERC4, KIF26B, PPL, HECTD2, GBF1, MKNK2, ZDHHC17, TCF4, ITGA6, KLHDC1, GAB1, CCDC57, ARHGAP44, MT-ATP8, SSBP2, DNM1, ACER3, RNF212, SETBP1, ASXL2, PEAK1, ACSS3, ROR1, STK4, CD38, NHERF1, HMGB1, PTPRM, PDE5A, ABCD3, LRFN5, FOXO3, PITX1, PGBD5, RXRA, CMIP, TFEC, HSPA12A, NIN, HPSE2, PIP4K2A, THEMIS, NBAS, BHLHE40, GPR176, TIMMDC1, LAD1, ZBTB20, FCHSD2, PGR, LBR, DSG3, CYTH3, CHM, MT-ND4L, LIPA, ZNF521, MACF1, MTMR12, IFFO2, MACC1, ADAM23, CENATAC, ETV1, TIMP2, RNF150, ELAPOR2, ATF2, SPP1, PLEKHG5, FAR2, KRT13, WDR70, ITGA11, ATE1, DOCK8, CSRP1, PDS5B, BTRC, THSD4, EPS8, NOS1AP, SPIN1, FBXW7, CSMD2, C1S, MAL2, SH3TC1, SERPINE1, KRT17, SFN, NHLRC2, SLC12A2, FAM168A, SLIT3, SESN1, PTPRU, SULF1, ANP32A, CSRNP3, GALNTL6, ST6GALNAC5, ZBTB44, CTDSPL, PRKAA1, PHTF2, ARMC9, CARMIL1, PRUNE2, GK5, SLC22A3, ADAM12, LHFPL6, MT-CYB, NABP1, TPM2, LPGAT1, TPD52L1, SPEG, ANK2, ASAP3, FGFR3, FKBP5, COLEC12, DSC3, ABCA13, DPY19L2, LRP1B, TMEM154, GLIS1, THSD7A, PIAS2, PLCB4, PDGFC, CDH3, PPP2R2B, SNX19, MRTFA, CYBRD1, ARHGAP27, SMCO4, CCDC190, STAT5B, FRY, SPCS2, MCU, TLN1, EPDR1, SMOC2, SHOC2, VPS54, FABP5, ABCC1, SPCS3, DCN, GAS7, COL24A1, TM9SF3, PCDHGA1, ABCA10, IRS1, RPS27, ADGRF1, LRRC8C, GBP6, FAM110B, ITGA8, PHLDB1, ADCY2, COL4A1, COL14A1, DGKB, URI1, RBMS2, BMP7, NPAS3, TRPC1, MRC1, MVB12B, CALM2, AUTS2, CEP170, CCSER2, RNF115, PKNOX2, AGO4, NAALADL2, ACTA2, AOAH, ATAD1, DENND4C, ERC2, WWC2, SNX9, MAML2, CCDC60, GPC1, KALRN, BGN, SLC5A3, IGSF9, JAM3, MAOA, DCLK2, CDC42EP4, MYO3B, MINDY2, CRPPA, WIPF1, TTLL7, GABBR1, MYH11, FRS2, CPVL, MEIS2, ATG2B, OGT, APBB1IP, IGFBP7, ZFP36, BOC, SCEL, ATM, UBE2E2, ANKRD44, ANKH, AFAP1L2

Column: 12967_2024_6011_MOESM5_ESM.xlsx-Table_S6-Table_S6
Genes (63): SDC2, TNFRSF1B, ASAP1, FN1, FNDC3B, PLAUR, PID1, UTRN, GSE1, TPRG1, SIPA1L1, PDLIM5, PLXDC2, ABCA1, CALD1, LPP, PRKG1, THBS1, PSAP, SPP1, LRMDA, HS3ST4, FMNL2, NDRG1, DHFR, CTSB, PFKFB3, GPNMB, ZEB2, MITF, TFRC, F13A1, DPYD, FOXP1, ANKRD44, SMYD3, PBX3, TNS3, PTPRC, QKI, PTPRJ, HSP90AA1, NR4A3, COL1A1, ARHGAP15, PITPNC1, TRIO, KRT5, RAPGEF1, SAMD4A, AFF3, COL1A2, MBNL1, COL3A1, DOCK8, NAALADL2, NR4A1, CBLB, FTL, BNC2, HSPH1, MAML2, ZBTB20

Column: 12967_2024_6011_MOESM5_ESM.xlsx-Table_S7-Table_S7_GO_gene_sets_used_to_characterize_the_metabolic_statuses_of_the_ST_tumor_areas
Genes (57): CRYAB, VCAM1, ADIPOQ, SLC2A4, HP1BP3, SUV39H1, CASR, MTOR, SLC29A1, AJUBA, MYOCD, NDP, ALKBH5, ADM, ARNT2, ERCC3, CXCL12, CAV1, SOX4, FGFR2, RYR1, SMAD3, TWIST1, MAP3K7, SLC2A1, DDR2, AGER, EGR1, NOS2, LTA, MTHFR, ATF2, PLAT, VEGFD, KCNMA1, MT3, P2RX3, FMN2, ENDOG, ADORA1, ALAS2, CREBBP, SIRT2, SCFD1, FUNDC1, NPEPPS, WTIP, BNIP3, ERCC2, PML, LMNA, NF1, UBQLN1, PGK1, TP53, CD38, ADAM8

Column: 12967_2024_6011_MOESM5_ESM.xlsx-Table_S7-Unnamed_1
Genes (13): LDHC, PER2, LDHB, HAGH, GATD1, LDHD, PFKFB2, PNKD, MRS2, LDHAL6A, LDHAL6B, LDHA, PARK7

Column: 12967_2024_6011_MOESM5_ESM.xlsx-Table_S7-Unnamed_2
Genes (38): ALDOB, OGDH, ENO3, PFKL, GAPDH, HK3, HKDC1, PRKAG3, PGAM1, PGAM2, GPI, PGK2, FOXK2, PKM, GALK1, ALDOC, DHTKD1, PGAM4, BPGM, PFKP, ENO2, ENO1, TPI1, HTR2A, IER3, ADPGK, HK1, OGDHL, ENO4, GCK, FKRP, PGM1, PFKM, PFKFB1, LIPA, GAPDHS, FOXK1, ALDOA

Column: 12967_2024_6011_MOESM5_ESM.xlsx-Table_S7-Unnamed_3
Genes (195): PLA2G6, ACAD10, PCK2, INPP5F, APOC3, PLCB1, AGPS, CROT, GBA3, IVD, PEX7, CYP4F12, ALDH1L2, HACL2, SPHK1, DAGLA, HEXA, PLA2G4F, FAR1, HADHA, HSD17B10, GALC, PLBD2, PLA2G4E, NEU4, ANGPTL3, CHPT1, ETFDH, PLA2G5, EHHADH, PLCG1, SGPL1, PNPLA7, ACADS, ACOXL, LIPE, CPT1B, AKR1C3, ACADVL, CYP1B1, ABCD4, ABHD3, PNLIPRP2, SRD5A3, SCP2, MTLN, CYP2W1, ACAT2, GPIHBP1, ACOX1, PNPLA4, ENPP6, LPIN2, ABHD12, HAO1, ACAD11, CYP26A1, PEX5, LPIN1, PLB1, PNPLA3, GM2A, MCAT, LPL, PNPLA2, LPCAT2, BDH2, ACER2, ACOX2, FASN, NUDT19, AIG1, ASAH1, VPS54, ADTRP, PLA2G7, SLC27A2, NEU3, APOA2, GCDH, HACL1, ACADM, LIPG, CPS1, ECHDC2, ETFA, MGST2, ECH1, SMPD3, ACAT1, PLD1, HEXB, PLCG2, ABCD2, PLA2G4D, PCCB, GLA, PNPLA5, AMACR, PLA2G4B, PLA2G15, PLPP6, CYP4F2, HADH, CPT2, DHRS7B, PNPLA1, LYPLA2, ACER1, NEU2, ABHD16A, SLC25A17, PNPLA8, SESN2, NUDT7, CPT1A, PLD2, LIPC, LPIN3, GDE1, DDHD2, LCT, ECI1, NEU1, PLA2G10, PRDX6, ABHD16B, PLBD1, HADHB, CPT1C, PLA2G4A, MGLL, ASAH2B, FUCA1, GBA1, ECI2, PHYH, ACOX3, ENPP2, SMPD2, ACADL, SMPD4, CEL, ACER3, DECR2, CYP26B1, ABHD6, HAO2, BCO2, DECR1, NAPEPLD, AUH, DAGLB, SMPD1, APOB, ABCD3, APOA5, PCCA, ACOT8, GBA2, PLA2G4C, CRAT, CYP26C1, NAGA, ABHD2, ECHDC1, ABHD1, HSD17B4, PEX13, MCEE, PNPLA6, ACOT7, ETFB, BCO1, ABCD1, ASAH2, PEDS1, ZPBP2, AKR1B10, GPCPD1, SMPDL3B, CYP4A11, ABHD12B, NAGLU, CYP4F3, ECHS1, FAAH, GDPD1, GDPD3, GLYATL2, PPT1, GNPAT, ACAA1, PEX2, NUDT8

Column: 12967_2024_6011_MOESM5_ESM.xlsx-Table_S7-Unnamed_4
Genes (14): RPEL1, TKT, TALDO1, RPE, PRPS2, RPIA, ACACB, DERA, PGLS, H6PD, SHPK, PGD, G6PD, RBKS

Column: 12967_2024_6011_MOESM5_ESM.xlsx-Table_S7-Unnamed_5
Genes (84): NDUFC1, NDUFC2, DNAJC15, AFG1L, SDHB, UQCRC2, MSH2, NDUFS5, ATP5F1A, ATP5ME, UQCRB, NDUFAF1, COXFA4, DGUOK, NDUFB2, COX6C, NDUFB11, NDUFA7, NDUFA5, NDUFS7, UQCR11, COX4I1, COX7C, COX7A2, NDUFV1, C2orf69, BID, UQCC3, COX5A, SNCA, MT-CO2, UQCR10, NDUFA2, COX8C, NDUFV2, FXN, MT-ND1, CYCS, ATP5F1D, NDUFS3, MT-ND5, COX5B, COX7A1, NDUFA11, NDUFB9, ATP5PB, COX6A2, NDUFB6, ATP5F1E, NDUFA6, COX7B2, ATP5PO, MT-ATP6, MT-ND2, NIPSNAP2, TEFM, COX7A2L, SDHAF2, CYC1, MT-CO3, NDUFA1, NDUFB4, MT-CO1, NDUFB3, NDUFS1, ATP5F1C, COX6B2, UQCRHL, SLC25A51, NDUFB5, MT-ND4L, NDUFB1, NDUFB7, MT-ND3, UQCRH, TAFAZZIN, ATP5PF, ATP5MF, NDUFA13, COA6, NDUFS8, UQCRQ, NDUFS4, UQCRFS1

Column: 12967_2024_6011_MOESM5_ESM.xlsx-Table_S8-Table_S8_Macrophages_degs_for_hypermetabolic_vs_hypometabolic_regions
Genes (23): CAMK1D, ARHGAP15, KCNMA1, CHST11, RAPGEF1, SPRED1, JMJD1C, LPP, PSAP, ZEB2, PDLIM5, DPYD, FOXN3, PLXDC2, UNC45B, LRMDA, FNDC3B, CMIP, MBNL1, FMNL2, TNS3, PTPRC, ITPR2

Column: 12967_2024_6011_MOESM5_ESM.xlsx-Table_S9-Table_S9_DC_cells_degs_for_hypermetabolic_vs_hypometabolic_regions
Genes (92): PTPRJ, TRAPPC9, TCF4, ZBTB20, TCF12, BCL2, RNF213, ZFAND3, AKAP13, LPP, PALLD, LRMDA, TNS3, ANK3, ARHGAP15, PLXDC2, GMDS, NAP1L4, RAPGEF1, ANKRD44, TBL1XR1, MBNL1, NCOR2, UTRN, ARID1B, PARD3, TNRC6B, CHST11, WWOX, MAML2, STAG1, RORA, DOCK10, SMYD3, ETV6, FOXN3, FHIT, ASAP1, SOX5, RAD51B, CDKAL1, CUX1, DOCK8, FAF1, TBC1D22A, CALD1, ELMO1, IMMP2L, RERE, PBX1, CACNA1C, FOXP1, VPS13B, VOPP1, FCHSD2, CD74, PTPRC, ATXN1, UNC45B, ST6GAL1, DPYD, PDLIM5, MACF1, CMIP, DLG2, ANKRD11, FNDC3B, TRIO, DOCK2, RABGAP1L, PRKG1, ESR1, SND1, LDLRAD4, MSI2, SDK1, EXT1, EXOC4, CYTH1, SLC9A9, MED13L, MYH9, RUNX1, CAMK1D, TBC1D5, CELF2, TRPS1, PAM, AUTS2, TSHZ2, USP34, FNBP1

Column: 12967_2024_6011_MOESM5_ESM.xlsx-Table_S10-Table_S10_Endothelial_cells_degs_for_hypermetabolic_vs_hypometabolic_regions
Genes (71): FBXL7, TBL1XR1, MED13L, MAML2, JMJD1C, AKT3, PTPRG, IGF1R, MACF1, RERE, IMMP2L, BNC2, LDB2, LRMDA, TCF4, STAG1, VPS13B, PDLIM5, DPYD, MT-ND4, CACNA1C, ARL15, PLCB1, FNDC3B, ESR1, ARID1B, WWOX, RORA, FOXP1, SMYD3, UTRN, ELMO1, SULF1, PARD3, AOPEP, LHFPL6, RABGAP1L, GNAQ, PBX1, FOXN3, PAM, AKAP13, TRIO, TCF12, MBNL1, TNS1, RAD51B, PALLD, RBPMS, LDLRAD4, PRKG1, ANK3, SOX5, ZEB1, EXOC4, LPP, PLXDC2, PPP1R12B, AUTS2, MACROD2, ATXN1, TTC28, TNRC6B, HDAC9, NFIB, COL4A2, UNC45B, EBF1, CALD1, ZBTB20, CAMK1D

Column: 12967_2024_6011_MOESM5_ESM.xlsx-Table_S11-Table_S11_Primer_Sequences_for_qRT-PCR_Amplification
Genes (8): GAPDH, PSME4, ITGA2, PRKCE, NF1, PKM, APP, TRPS1
